Source: Rummagene, which extracts columns of genes from supplementary tables. Genes are given as human symbols even where the study used another organism, and not in the table's order.

Genes (18): ANXA5, BAX, CASP3, CCNA1, CCNB1, CDK1, CDK4, CDKN1A, DNM1L, FOS, INS, JUN, JUNB, PLA2G6, PTGS2, PTK2, TERT, TP53
Column: Table2.xlsx-HERB-Unnamed_1

Genes (302): ABCC1, ABO, ACACA, ACADM, ACE, ACHE, ADA, ADH1C, ADH5, ADK, ADRA1A, ADRA1B, ADRA1D, ADRA2A, ADRA2B, ADRA2C, ADRB1, ADRB2, ADRB3, AKR1C1, AKR1C3, ALPL, AMY2A, ANXA5, APAF1, APLNR, APOA2, AR, ARL5B, ATAD2, ATM, AVPR1A, BACE1, BCAT2, BCHE, BCL2, BHMT, BIRC7, BRAF, BRD1, BRD4, CA2, CALCRL, CASP1, CASP3, CASP7, CASP8, CBS, CCL5, CCNA2, CCR2, CCR4, CCR5, CDC42, CDK2, CDK4, CDK9, CFD, CHEK1, CHEK2, CHIA, CHRM1, CHRM2, CHRM3, CHRM4, CHRM5, CMA1, CNR2, COMT, CRABP2, CTNNA1, CTSB, CTSF, CTSG, CTSK, CTSS, CYP1A2, CYP26A1, CYP2A6, CYP2C9, CYP2D6, CYSLTR1, DAPK1, DCK, DDR2, DHFR, DHODH, DOT1L, DPEP1, DPP4, DTYMK, EED, EGFR, EIF4E, EPHB4, EPHX1, ERBB4, ESR1, ESR2, ESRRG, F10, F11, F2, F7, F9, FABP3, FABP4, FABP6, FABP7, FECH, FFAR2, FGFR1, FGG, FKBP1A, FKBP1B, FOLH1, FYN, GC, GMPR, GMPR2, GPBAR1, GPI, GPR35, GPR84, GRK3, GRK5, GRM2, GRM3, GRM5, GSK3B, GSR, GSTA1, GSTA3, GSTM2, GSTP1, HADH, HCK, HDAC1, HDAC3, HDAC6, HDAC8, HMGCR, HMOX1, HNF4G, HNMT, HPRT1, HRAS, HRH1, HRH2, HRH3, HSP90AA1, HSPA8, IGF1R, IL2, IMPDH1, IMPDH2, INSR, ITGA4, ITK, JAK2, JAK3, KAT6A, KCNN3, KDM4A, KDM4B, KDM5A, KDM5C, KDR, KEAP1, KIF11, KLKB1, KRAS, LCK, LCN2, LDHA, LDHB, LGALS3, LIMK2, LRRK2, LTA4H, MALT1, MAP2K1, MAP4K4, MAPK10, MAPK14, MAPKAPK2, MC3R, MC4R, MC5R, MCL1, MECR, MET, METAP2, MGLL, MME, MMP12, MMP13, MMP2, MMP3, MMP8, MMP9, MTHFD1, NCOA2, NLRP3, NOS2, NOX4, NPY1R, NPY2R, NPY5R, NR1H2, NR1H3, NR1H4, NR1I2, NR3C1, NR3C2, OAT, P2RX4, PAH, PDPK1, PGR, PIN1, PLA2G2A, PLAU, PLG, PLK1, PLK4, PNMT, PPARA, PPARG, PPIA, PPP1CC, PREP, PRF1, PRKACA, PRKCQ, PRMT3, PRMT5, PROCR, PSMB9, PTGES, PTGS1, PTGS2, PTK2, PTPN1, PTPN11, QPCT, RAC1, RAP2A, RARA, RARB, RARG, RBP4, REN, RFK, ROCK1, ROCK2, RORA, ROS1, RXRA, RXRB, S100A9, SEC14L2, SERPINA1, SETD7, SHBG, SLC18A2, SLC1A2, SLC1A3, SLC5A1, SLC5A2, SLC9A1, SORD, SPHK2, SPR, SRC, STAT1, STS, TAP1, TBXAS1, TDO2, TDP2, TEK, TGFBR1, TGM3, THRA, THRB, TMIGD3, TMPRSS6, TPSB2, TRAP1, TRAPPC3, TTPA, TTR, TYMS, UCK2, USP7, VCP, VDR, WDR5, XBP1, YES1, ZAP70
Column: Table3.xlsx-Sheet1-Table_S3_The_Deweighted_Target_of_Berberine

Genes (86): ACACA, ACE, ADH1C, ADH5, ADRB1, ADRB2, ADRB3, APOA2, AR, ATM, BCL2, BRAF, CASP3, CASP7, CASP8, CCL5, CCR2, CDK4, CHEK2, CTSB, CYP1A2, CYP27B1, CYP2A6, DPP4, EGFR, EPHX1, ESR1, F2, FABP4, FABP6, FABP7, GC, GPBAR1, GSK3B, GSR, GSTA1, GSTP1, HDAC1, HDAC8, HMGCR, HMOX1, HSPA8, IGF1R, INSR, JAK2, KEAP1, KRAS, LCN2, LGALS3, LRRK2, MAPK14, MET, MME, MMP2, MMP9, NLRP3, NOS2, NR1H2, NR1H3, NR1H4, NR1I2, PLAU, PPARA, PPARG, PRF1, PRKACA, PRKCQ, PSMB9, PTGS2, PTPN1, PTPN11, RBP4, REN, ROCK1, RXRA, SERPINA1, SHBG, SLC1A3, STAT1, TAP1, TGFBR1, TTR, USP7, VCP, XBP1, ZAP70
Column: Table6.xlsx-Sheet1-Table_S6_Topological_analysis_of_the_PPI_network

Genes (1115): A2M, ABCA1, ABCA4, ABCB1, ABCB11, ABCB4, ABCB7, ABCC2, ABCC3, ABCG1, ABCG8, ABHD5, ACACA, ACACB, ACADS, ACE, ACE2, ACER3, ACLY, ACOT12, ACOX1, ACSL3, ACSM2A, ACSM2B, ACTA2, ACTB, ADA2, ADAM10, ADAM17, ADAMTS9, ADAMTSL2, ADAR, ADH1A, ADH1B, ADH1C, ADH4, ADH5, ADIPOQ, ADIPOR1, ADIPOR2, ADK, ADRB1, ADRB2, ADRB3, AFP, AGER, AGL, AGPAT1, AGPAT2, AGT, AGTR1, AGXT, AHCY, AHR, AHSG, AIFM1, AKR1A1, AKR1B10, AKR1D1, AKT1, ALAD, ALB, ALCAM, ALDH1A1, ALDH1B1, ALDH2, ALDH4A1, ALDH9A1, ALDOB, ALMS1, ALOX12, ALPL, ALPP, ANGPT2, ANGPTL3, ANGPTL8, ANXA11, ANXA2, AOC3, APC, APEX1, APLN, APOA1, APOA2, APOA4, APOA5, APOB, APOC3, APOE, APP, APPL1, AQP7, AQP9, AR, ARCN1, AREG, ARG1, ARNT, ARPC1B, ARV1, ASS1, ATF4, ATF6, ATG16L1, ATG5, ATG7, ATM, ATP1A1, ATP2A2, ATP2C1, ATP5F1A, ATP5F1B, ATP7B, AUP1, AXL, AZGP1, B3GAT1, BAX, BBC3, BBS5, BCAP31, BCKDHB, BCL2, BDNF, BGLAP, BID, BIRC2, BIRC3, BIRC5, BLVRA, BMP2, BMP4, BMP6, BMPR1A, BMPR2, BNIP3, BPTF, BRAF, BRCA1, BRCA2, BSCL2, BTNL2, C11orf65, C3, C4A, CA2, CACNA2D1, CAD, CADM3, CANX, CASP2, CASP3, CASP6, CASP7, CASP8, CASP9, CASR, CAT, CAV1, CAV3, CBLB, CCK, CCL11, CCL19, CCL2, CCL20, CCL3, CCL4, CCL5, CCN1, CCN2, CCND1, CCR1, CCR2, CCR6, CCR9, CD14, CD163, CD274, CD36, CD38, CD4, CD44, CD55, CD59, CD68, CD82, CDH4, CDH5, CDK1, CDK4, CDKAL1, CDKN1A, CDKN2A, CDKN3, CEACAM5, CEBPA, CEBPB, CEL, CES1, CES2, CETP, CFD, CFH, CFI, CFLAR, CFTR, CHCHD2, CHEK2, CHI3L1, CHIT1, CHN2, CHRM3, CHUK, CIDEC, CITED2, CLCN2, CLCNKA, CLCNKB, CLDN2, CLRN1, CLTC, CLU, CNR1, CNR2, CNTNAP2, COA8, COL1A1, COL3A1, COLGALT1, COMMD1, COPA, COQ5, COX7A2, CP, CPB2, CPN1, CPOX, CPS1, CPT1A, CPT2, CRAT, CREB1, CRH, CRP, CSF1, CSF2, CSNK2B, CTLA4, CTNNB1, CTRC, CTSB, CTSD, CUL3, CX3CL1, CX3CR1, CXCL10, CXCL11, CXCL8, CXCL9, CXCR3, CXCR4, CXCR5, CYBA, CYBB, CYGB, CYLD, CYP17A1, CYP1A1, CYP1A2, CYP1B1, CYP2A6, CYP2B6, CYP2E1, CYP2J2, CYP3A4, CYP46A1, CYP4A11, CYP4F2, CYP4F3, CYP7A1, CYP8B1, DAXX, DBH, DBT, DDAH2, DDB1, DDIT3, DDX39B, DDX3X, DGAT1, DGAT2, DHCR24, DHX16, DICER1, DKK1, DLG5, DNAJB11, DNAJC13, DNAJC21, DNAJC6, DNASE1, DNMT1, DNMT3A, DOCK7, DPM1, DPP4, DRD1, DRD2, DRD3, DRD4, DSP, DYNC2I2, DYSF, DZIP1L, E2F1, ECE1, ECM1, EDA, EEF1A1, EGF, EGFR, EGR1, EIF2AK1, EIF2AK2, EIF2AK3, EIF2AK4, EIF2B4, EIF4G1, EIF6, ELANE, ELAVL1, ELOVL1, ELOVL2, ELOVL4, ELOVL5, ELOVL6, ELOVL7, ENO1, ENPP1, ENPP2, EP300, EPAS1, EPHA2, EPHX1, EPHX2, EPRS1, ERCC2, ERLIN1, ERLIN2, ERN1, ESR1, EYA1, EZH2, F2, F3, FAAH, FABP1, FABP12, FABP2, FABP3, FABP4, FABP6, FABP7, FADS2, FARSA, FARSB, FAS, FASLG, FASN, FAT1, FAT2, FAT4, FAXDC2, FBN1, FBXW7, FCN2, FCRL3, FDFT1, FDPS, FFAR4, FGA, FGB, FGF19, FGF21, FGF23, FGFR4, FGL1, FIG4, FLNA, FLT1, FMO1, FMO3, FMO4, FN1, FNDC5, FOLR2, FOS, FOXA1, FOXD3, FOXO1, FST, FTH1, FTL, FTO, FUT2, G6PC1, GAL, GANAB, GARS1, GATA4, GBA1, GBE1, GC, GCG, GCGR, GCK, GCKR, GCLC, GDF15, GDF2, GDNF, GFER, GFPT1, GGT1, GH1, GHR, GHRL, GIGYF2, GLO1, GLP1R, GLS, GLUD1, GNAI2, GNB4, GNMT, GOLM1, GOT1, GOT2, GPAM, GPBAR1, GPC4, GPI, GPLD1, GPNMB, GPT, GPX1, GPX4, GRB2, GREM1, GRIA3, GRK2, GRN, GSK3A, GSK3B, GSR, GSS, GSTA1, GSTM1, GSTP1, GSTT1, GTF2I, GYG1, H4C16, HADHA, HAMP, HARS1, HBA1, HBB, HCFC1, HDAC1, HDAC8, HDAC9, HEXB, HFE, HGF, HHIP, HIF1A, HJV, HK1, HLA-B, HLA-C, HLA-DMA, HLA-DPA1, HLA-DPB1, HLA-DQA1, HLA-DQA2, HLA-DQB1, HLA-DRA, HLA-DRB1, HLA-DRB5, HMGA1, HMGB1, HMGCR, HMGCS2, HMOX1, HNF1A, HNF4A, HNMT, HNRNPA1, HNRNPA2B1, HNRNPK, HOXD10, HP, HS3ST1, HSD11B1, HSD17B13, HSP90AA1, HSP90B1, HSPA1A, HSPA4, HSPA5, HSPA6, HSPA8, HSPA9, HSPB1, HSPD1, HTR2A, HTRA2, HTT, IAH1, IARS1, ICAM1, ICOSLG, IDH1, IFIH1, IFNA1, IFNA2, IFNAR1, IFNG, IFNL3, IFT172, IGF1, IGF1R, IGF2BP2, IGFBP1, IGFBP2, IGFBP3, IGFBP5, IKBKG, IL10, IL11, IL13, IL16, IL17A, IL17RA, IL18, IL18BP, IL19, IL1A, IL1B, IL1R1, IL1RAPL2, IL1RN, IL21, IL23A, IL23R, IL27, IL3, IL33, IL37, IL4, IL6, IL6R, IL6ST, IMMT, INAVA, INS, INS-IGF2, INSIG1, INSR, IRF1, IRF2BP2, IRF3, IRF5, IRGM, IRS1, IRS2, ITLN1, ITPR2, ITPR3, JAG1, JAK2, JAZF1, JUN, KALRN, KAT5, KCNMA1, KEAP1, KHK, KIF11, KIF1B, KL, KLB, KLF4, KLF6, KMT2C, KRAS, KRT18, KRT19, KRT7, KRT8, LAMA1, LARS1, LBP, LCAT, LCN1, LCN2, LDLR, LEAP2, LECT2, LEP, LEPR, LGALS3, LGALS3BP, LIF, LIPA, LIPC, LIPE, LITAF, LMBRD1, LMNA, LOX, LOXL2, LPA, LPCAT3, LPIN1, LPL, LRP5, LRP6, LRPPRC, LRRK2, LTBP3, LYN, MAOA, MAP3K11, MAP3K5, MAP3K7, MAPK14, MAPK8, MAPK9, MARK3, MARS1, MATR3, MAVS, MBOAT7, MDH2, MDM2, MEFV, MERTK, MET, MFGE8, MFN2, MGAM, MICA, MICB, MIF, MLH1, MLKL, MLXIPL, MME, MMP1, MMP13, MMP2, MMP7, MMP9, MPO, MPV17, MPZ, MRC1, MRPS7, MSH2, MSH6, MSR1, MST1, MT-CYB, MT-ND3, MT-ND6, MTHFR, MTOR, MTTP, MUC1, MUTYH, MYB, MYC, MYD88, MYH14, MYH2, MYH9, MYL2, MYO18A, NADK2, NAMPT, NAT1, NAT2, NBAS, NCAN, NCF1, NCF2, NCOA3, NDUFA13, NDUFB3, NDUFS1, NEDD4L, NEFL, NEU1, NFE2L2, NFKB1, NFKBIL1, NGF, NLRC4, NLRP3, NNMT, NOD2, NOP10, NOS1, NOS2, NOS3, NOTCH1, NOTCH2NLC, NOX4, NPC1L1, NPEPPS, NPPB, NPY, NQO1, NR0B2, NR1H2, NR1H3, NR1H4, NR1I2, NR1I3, NR5A2, NRAS, NRG1, NRG3, NRP1, NSMCE2, NTS, NUCLEOLIN, OGG1, OGT, OLR1, ONECUT2, OPRM1, OSM, OTC, P2RX7, P4HB, PALB2, PALLD, PARK7, PARP1, PARVB, PC, PCSK9, PDCD1, PDE11A, PDE8B, PDGFA, PDGFRB, PDK4, PDXK, PEMT, PEPD, PEX2, PEX26, PGAM2, PHB1, PHGDH, PHOX2B, PIN1, PINK1, PKD2, PKHD1, PKLR, PKM, PLA2G1B, PLA2G4A, PLAU, PLAUR, PLCB1, PLEKHG5, PLIN1, PLIN2, PLIN5, PLTP, PMS2, PNPLA2, PNPLA3, POGLUT1, POLR1C, POLR3A, POMC, PON1, PON2, POR, POSTN, PPARA, PPARD, PPARG, PPARGC1A, PPIB, PPIF, PPIG, PPM1K, PPP2CA, PPT2, PRDX1, PRDX5, PRF1, PRKAA1, PRKAA2, PRKAB1, PRKACA, PRKAG1, PRKAG2, PRKCA, PRKCD, PRKCE, PRKCQ, PRKDC, PRKN, PRL, PRMT7, PROM1, PRPF8, PRSS1, PRSS2, PSEN2, PSMB8, PSMB9, PSMD9, PTEN, PTGS2, PTPN1, PTPN11, PTPRD, PTX3, PYCARD, PZP, RAB7A, RAF1, RAG2, RARRES2, RARS1, RB1, RB1CC1, RBP4, RDH5, RDX, RELA, REN, RETN, RHBDF2, RHCE, RHD, RINT1, RIPK1, RIPK3, RNF220, ROCK1, RORA, RPL10, RPL27, RPL5, RPLP0, RPS10, RPS15, RPS24, RPS27A, RPS6KA3, RPS6KB1, RTN4, RUNX1, RUNX3, RUVBL1, RXRA, S100A9, SAG, SAMM50, SAR1B, SCAP, SCARB1, SCARB2, SCD, SCT, SCTR, SDC1, SDCCAG8, SEC61A1, SEC63, SELE, SELENOP, SELP, SERPINA1, SERPINA12, SERPINA3, SERPINA6, SERPINA7, SERPINB2, SERPINB3, SERPINC1, SERPINE1, SERPINF1, SERPINF2, SERPINH1, SF3B1, SFRP4, SFRP5, SFTA3, SH2B1, SH3TC2, SHBG, SHC1, SHH, SI, SIRT1, SIRT2, SIRT3, SIRT4, SIRT6, SKIC2, SLAMF1, SLC10A1, SLC13A5, SLC17A5, SLC19A1, SLC1A3, SLC22A6, SLC25A1, SLC25A10, SLC25A12, SLC25A13, SLC27A1, SLC27A2, SLC27A3, SLC27A4, SLC27A5, SLC27A6, SLC2A1, SLC2A4, SLC30A10, SLC34A2, SLC38A8, SLC39A14, SLC39A8, SLC3A2, SLC40A1, SLC4A4, SLC6A3, SLC6A4, SLCO1B1, SLCO1B3, SLCO2B1, SMAD1, SMAD3, SMAD4, SMAD7, SMARCA4, SMPD1, SNAI2, SNCA, SNRNP200, SNTA1, SOAT2, SOCS2, SOD1, SOD2, SOD3, SOST, SP1, SP110, SPARC, SPEN, SPINK1, SPINK5, SPP1, SPTAN1, SQSTM1, SREBF1, SREBF2, STAR, STAT1, STAT3, STAT5A, STC2, STEAP3, STEAP4, STING1, STK11, STOX1, STUB1, SUFU, SULT2A1, SVIL, SYNGAP1, SYVN1, TAGLN, TAMM41, TAP1, TAP2, TARDBP, TBP, TCF4, TCF7L2, TERT, TET2, TF, TFEB, TFF3, TFR2, TGFB1, TGFBR1, TGFBR2, TGM2, TH, THBD, THBS1, THBS2, TIMP1, TIMP2, TKT, TLR1, TLR2, TLR3, TLR4, TLR5, TLR6, TLR9, TM6SF2, TMPO, TMPRSS6, TNC, TNF, TNFAIP3, TNFRSF11B, TNFRSF1A, TNFRSF1B, TNFRSF4, TNFSF10, TNFSF11, TNNI3K, TP53, TP53BP1, TPM1, TPM2, TPM3, TRAF3, TRAF6, TRAP1, TRAPPC9, TRB, TREM2, TRIB1, TRIB3, TRIM2, TRIM21, TRIM28, TSC1, TSLP, TSPO, TTR, TXN, TXNIP, TXNRD2, TYSND1, UBD, UBE2D1, UBE3A, UBQLN4, UCHL1, UCP1, UCP2, UCP3, UGT1A1, UGT1A10, UGT1A3, UGT1A4, UGT1A5, UGT1A6, UGT1A7, UGT1A8, UGT1A9, USF1, USP7, VARS1, VCAM1, VCP, VDR, VEGFA, VIL1, VIM, VLDLR, VTN, VWF, WASHC5, WNT3A, WNT5A, XBP1, XDH, XK, XRCC3, XRCC5, XRCC6, YAP1, YARS1, YBX1, YBX3, YWHAE, YWHAQ, YY1, ZAP70, ZNF687, ZPR1
Column: Table4.xlsx-Sheet1-Table_S4_NAFLD-related_genes_screened_from_GeneCards_OMIM_Drugbank_DisGenet_TTD_databases

Genes (104): ACACA, ACE, ADH1C, ADH5, ADK, ADRB1, ADRB2, ADRB3, ALPL, APOA2, AR, ATM, BCL2, BRAF, CA2, CASP3, CASP7, CASP8, CCL5, CCR2, CDK4, CFD, CHEK2, CHRM3, CNR2, CTSB, CYP1A2, CYP2A6, DPP4, EGFR, EPHX1, ESR1, F2, FABP3, FABP4, FABP6, FABP7, GC, GPBAR1, GPI, GSK3B, GSR, GSTA1, GSTP1, HDAC1, HDAC8, HMGCR, HMOX1, HNMT, HSP90AA1, HSPA8, IGF1R, INSR, JAK2, KEAP1, KIF11, KRAS, LCN2, LGALS3, LRRK2, MAPK14, MET, MME, MMP13, MMP2, MMP9, NLRP3, NOS2, NOX4, NR1H2, NR1H3, NR1H4, NR1I2, PIN1, PLAU, PPARA, PPARG, PRF1, PRKACA, PRKCQ, PSMB9, PTGS2, PTPN1, PTPN11, RBP4, REN, ROCK1, RORA, RXRA, S100A9, SERPINA1, SHBG, SLC1A3, STAT1, TAP1, TGFBR1, TMPRSS6, TRAP1, TTR, USP7, VCP, VDR, XBP1, ZAP70
Column: Table5.xlsx-Sheet1-Table_S5_Intersection_gene_of_berberine_and_nonalcoholic_fatty_liver

Paper: PMC13696854
